Paper: PMC12309492
Gene lists read by software from the paper's tables and supplementary files (Rummagene). Names were converted to human gene symbols, whatever the organism studied; row order is not kept.

Column: mmc4.pdf-0-Unnamed_0
Genes (5): ME1 ME3 FAT1 PCDHGB7 ME2
